Gene lists read by software from the paper's tables and supplementary files (Rummagene). Names were converted to human gene symbols, whatever the organism studied; row order is not kept.

Genes (10): IDH1, KRAS, NRAS, H3-3A, PIK3CA, BRAF, EGFR, MET, IDH2, KIT
Column: 12920_2022_1235_MOESM2_ESM.xlsx-Sheet1-gene
Caption: guidelines; for instance, the NCCN panel suggested the use of KRAS activation variants (codon 1**2**)  Additional file 2: Table S2. List of unspecified genetic variants in the NCCN guidelines that were experimentally validated, curated by gene-specific database, or predicted as deleterious by two somatic variant predictors (intOgen & CScape)

Genes (96): STOML3, DIXDC1, COL1A1, DLC1, SH3YL1, STRIP1, ASTN1, GRAMD2B, SLC18B1, OLA1, SDAD1, DIPK2B, FCRL2, HSD17B7, POLR2B, H1-5, SHC2, RUNX2, ADH1C, ANKHD1, ADD3, TTN, NF1, FCRL3, BRAF, CDH10, HIVEP1, NIPSNAP2, ALOXE3, FLI1, PCCA, ATAD5, EGFR, CEP78, TASOR, PTEN, NOLC1, MAMDC2, CCDC47, ZNF610, PPP1R16A, PHF8, TUBGCP3, PCDHB1, NOA1, CARF, GABPB1, TRMT1L, MACF1, NCR2, GPR39, PGAM4, PIK3C2A, GP2, MOV10L1, SGIP1, RNF130, CHST10, ATM, SLC25A20, INSM1, POGK, PIK3CA, NCAPG, PRKAA1, FLVCR2, JMJD4, VPS8, CCSER1, GNAS, CAMK2G, ITPKC, CLEC12A, NEO1, VPS33B, FBXW10, KRAS, C3orf80, KMT2C, CYP2F1, CDKN2A, BTNL3, PPAN, ITIH6, CCDC178, NUAK1, SCFD1, C1orf94, ATP11C, KIAA1210, ENO1, PEG3, TAF2, MTOR, OR11A1, HDAC9
Column: 12920_2022_1235_MOESM4_ESM.xlsx-Information-gene
Caption: variants clinical annotations. The selected subset had a small number of significant genetic variants (**4**)  Additional file 4: Table S4. Random subset of the simulated data classified manually and by the computational methods

Genes (24): NRAS, BRCA1, FGFR3, TSC2, ARAF, BRCA2, KIT, TSC1, SMARCB1, PTEN, CDKN2A, ATM, ESR1, MTOR, FGFR2, ALK, EGFR, ERBB2, NF1, MAP2K1, KRAS, FGFR1, PIK3CA, MET
Column: 12920_2022_Article_1235.nxml--Gene
Caption: some genetic variants that have generic or non-specific descriptions. For example, EGFR gene exon **1**  List of single nucleotide variants with specific consequence on OncoKB in the selected tumorsMETKITEGFRKRASNRASALKBRCA1BRCA2ERBB2FGFR2FGFR3PIK3CATSC1TSC2ARAFESR1FGFR1MAP2K1MTORATMCDKN2ANF1PTENSMARCB1

Paper: PMC9036759
